Paper: PMC6072561
Gene lists read by software from the paper's tables and supplementary files (Rummagene). Names were converted to human gene symbols, whatever the organism studied; row order is not kept.

Column: v1.xml-Table_1-Genes
Genes (81): CREBBP, RUNX1, EGFR, SMAD4, PREX2, XBP1, CTCF, AXIN1, BUB1B, PBRM1, CNOT3, SETD2, MSH2, AKT1, MLH1, BRCA2, NRAS, SPEN, CASP8, CDKN1B, CBLB, ECT2L, FOXP1, CIC, FOXA1, TET2, ERCC4, RHOA, NOTCH1, CBFB, DNMT3A, PIK3R1, ERBB3, STK11, USP9X, KDM6A, FGFR2, AFDN, ATM, GNAS, ATR, NF1, RB1, PMS2, MAP3K1, HRAS, KMT2C, MAP2K4, BRCA1, AKT2, NF2, PTEN, PHF6, ARID1A, CDKN2A, BRAF, SMARCA4, ERBB2, PALB2, BCOR, CDH1, CUX1, TP53, STAG2, NCOR1, TBX3, APC, ASXL1, FBXW7, ESR1, PRDM1, ATRX, ZFP36L1, GATA3, ARID1B, KRAS, MED23, PIK3CA, NOTCH2, MEN1, SF3B1

Column: v1.xml-Table_2-Genes
Genes (48): PHF6, RB1, NRAS, TP53, EZH2, PRPF40B, SF3A1, TET2, KDM6A, ETV6, KDM5A, RUNX1, CBLB, ASXL1, U2AF1, JAK2, GNAS, BCOR, MPL, IKZF1, STAG2, IDH2, MYC, KRAS, CDKN2A, CREBBP, CEBPA, SRSF2, U2AF2, BRAF, ATRX, RAD21, SH2B3, FLT3, ZRSR2, GATA2, IDH1, FBXW7, CUX1, NPM1, NF1, SF3B1, WT1, PTEN, CBL, SF1, EP300, KIT
